Paper: PMC7844365
Source: Rummagene, which extracts columns of genes from supplementary tables. Genes are given as human symbols even where the study used another organism, and not in the table's order.

Column: mmc2.xlsx-Φύλλο1-GSE6613_Peripheral_Blood; mmc2.xlsx-Φύλλο1-GSE19587_DMNV; mmc2.xlsx-Φύλλο1-GSE19587_ION
Caption: gene “Parkinson's Disease” signature; This signature was detected in peripheral blood, DMNV, ION, datasets (**Supplementary Data 1**)  Supplementary Data 1
Genes (111): APAF1, ATP5F1A, ATP5F1B, ATP5F1C, ATP5F1D, ATP5F1E, ATP5MC1, ATP5MC2, ATP5MC3, ATP5PB, ATP5PD, ATP5PF, ATP5PO, CASP3, CASP9, COX4I1, COX5A, COX5B, COX6A1, COX6A2, COX6B1, COX6C, COX7A1, COX7A2, COX7A2L, COX7B, COX7C, COX8A, COXFA4, COXFA4L2, CYC1, CYCS, DRD1, DRD2, GNAI1, GNAI2, GNAI3, GNAL, GPR37, HTRA2, NDUFA1, NDUFA10, NDUFA13, NDUFA2, NDUFA3, NDUFA5, NDUFA6, NDUFA7, NDUFA8, NDUFA9, NDUFAB1, NDUFB1, NDUFB11, NDUFB2, NDUFB3, NDUFB4, NDUFB5, NDUFB6, NDUFB7, NDUFB8, NDUFC1, NDUFC2-KCTD14, NDUFS1, NDUFS2, NDUFS3, NDUFS4, NDUFS6, NDUFS7, NDUFV1, NDUFV2, PARK7, PINK1, PPIF, PRKACA, PRKACB, PRKACG, PRKN, PRKX, SDHA, SDHB, SDHC, SDHD, SLC18A1, SLC18A2, SLC25A31, SLC25A4, SLC25A5, SLC25A6, SLC6A3, SNCA, SNCAIP, TH, UBA1, UBB, UBE2G1, UBE2G2, UBE2J1, UBE2L3, UBE2L6, UCHL1, UQCR10, UQCR11, UQCRB, UQCRC1, UQCRC2, UQCRFS1, UQCRHL, UQCRQ, VDAC1, VDAC2, VDAC3

Column: mmc2.xlsx-Φύλλο1-GSE7261_SN
Caption: gene “Parkinson's Disease” signature; This signature was detected in peripheral blood, DMNV, ION, datasets (**Supplementary Data 1**)  Supplementary Data 1
Genes (129): ADCY5, APAF1, ATP5F1A, ATP5F1B, ATP5F1C, ATP5F1D, ATP5F1E, ATP5MC1, ATP5MC2, ATP5MC3, ATP5PB, ATP5PD, ATP5PF, ATP5PO, CASP3, CASP9, COX4I1, COX4I2, COX5A, COX5B, COX6A1, COX6A2, COX6B1, COX6B2, COX6C, COX7A1, COX7A2, COX7A2L, COX7B, COX7B2, COX7C, COX8A, COX8C, COXFA4, COXFA4L2, CYC1, CYCS, DRD1, DRD2, GNAI1, GNAI2, GNAI3, GNAL, GPR37, HTRA2, LRRK2, MT-ATP6, MT-CO1, MT-CO2, MT-ND2, MT-ND4, MT-ND6, NDUFA1, NDUFA10, NDUFA11, NDUFA12, NDUFA13, NDUFA2, NDUFA3, NDUFA5, NDUFA6, NDUFA7, NDUFA8, NDUFA9, NDUFAB1, NDUFB1, NDUFB10, NDUFB11, NDUFB2, NDUFB3, NDUFB4, NDUFB5, NDUFB6, NDUFB7, NDUFB8, NDUFB9, NDUFC1, NDUFC2-KCTD14, NDUFS1, NDUFS2, NDUFS3, NDUFS4, NDUFS6, NDUFS7, NDUFV1, NDUFV2, NDUFV3, PARK7, PINK1, PPIF, PRKACA, PRKACB, PRKACG, PRKN, PRKX, SDHA, SDHB, SDHC, SDHD, SLC18A1, SLC18A2, SLC25A31, SLC25A4, SLC25A5, SLC25A6, SLC6A3, SNCA, SNCAIP, TH, UBA1, UBB, UBE2G1, UBE2G2, UBE2J1, UBE2J2, UBE2L3, UBE2L6, UCHL1, UQCR10, UQCR11, UQCRB, UQCRC1, UQCRC2, UQCRFS1, UQCRHL, UQCRQ, VDAC1, VDAC2, VDAC3

Column: mmc2.xlsx-Φύλλο1-Bojkova_et_al_2020
Caption: gene “Parkinson's Disease” signature; This signature was detected in peripheral blood, DMNV, ION, datasets (**Supplementary Data 1**)  Supplementary Data 1
Genes (12): ATP5PB, NDUFA10, NDUFA7, NDUFB9, PPIF, SDHA, SLC25A5, UQCRB, UQCRC2, UQCRFS1, VDAC1, VDAC2
